Paper: PMC2360487
Gene lists read by software from the paper's tables and supplementary files (Rummagene). Names were converted to human gene symbols, whatever the organism studied; row order is not kept.

Column: 95-6603212a.nxml--Unnamed_0
Caption: in 40 out of 110 NTs, 20 with low and 20 with high MKI (**Table 4**)  Apoptotic gene profile in 20 NTs with low MKI and 20 NTs with high MKI: genes are grouped as belonging to the intrinsic route (n=8), extrinsic route (n=16) or to caspases (n=14)Expressed genes/total no. of genes (range)GenesIntrinsic routeBAXBcl-2BCL2A1 (bfl-1 gene)BCL2L11 (bimL gene)BCL2L2 (bcl-w)Bcl-xMcl-1SurvivinExtrinsic routeFasFas ligandFADDTRAF1TRAF2TRAF3TRAF4TRAF5TRAF6TRAILTRAIL-R1 (DR4)TRAIL-R2 (DR5, KILLER)TRAIL-R3 (DcR1)TRAIL-R4 (DcR2)TNFαp53CaspasesCASP1CASP2CASP3CASP4CASP5CASP6CASP7CASP8CASP8APCASP9CASP10CASP13CASP14CASPER
Genes (23): TNF CASP7 CASP6 CASP10 TRAF2 BAX CASP8 CASP5 MCL1 TNFSF10 TRAF4 TRAF6 TRAF3 CASP2 CASP14 TRAF1 BCL2 CASP9 CASP4 FADD CASP3 TRAF5 CASP1
